Paper: PMC11417168
Source: Rummagene, which extracts columns of genes from supplementary tables. Genes are given as human symbols even where the study used another organism, and not in the table's order.

Column: main.nxml-Table_1-Gene
Genes (10): CD8A, CD276, IL2, GAPDH, MMP2, LAMTOR1, IL10, MMP9, CD4, IL18
